Paper: PMC13796359
Gene lists read by software from the paper's tables and supplementary files (Rummagene). Names were converted to human gene symbols, whatever the organism studied; row order is not kept.

Column: DataSheet1.pdf-1-Gene_name
Genes (16): AMD1, ARG1, ARG2, AZIN1, AZIN2, MAT2A, MAT2B, NOS2, OAZ1, ODC1, PAOX, RPL37A, SAT1, SMOX, SMS, SRM

Column: DataSheet1.pdf-2-Protein_target
Genes (15): AMD1, ARG1, ARG2, AZIN1, AZIN2, GAPDH, MAT2A, MAT2B, NOS2, OAZ1, SAT1, SLC7A7, SMOX, SMS, SRM
